Paper: PMC9801109
Gene lists read by software from the paper's tables and supplementary files (Rummagene). Names were converted to human gene symbols, whatever the organism studied; row order is not kept.

Column: main.nxml--Interventions
Caption: factor in the research. The experimentation, thus, constituted eight treatments which are mentioned in **Table 1**  Treatment details to analyze the influence of scion cultivar in conjunction with time of grafting on grafting success in Persian walnutG1G2G3G4G5G6G7G8
Genes (6): BAG6 GPANK1 PRB3 C6orf47 MSH5 CLIC1
